Gene lists read by software from the paper's tables and supplementary files (Rummagene). Names were converted to human gene symbols, whatever the organism studied; row order is not kept.

Genes (20): ARHGAP18 BRD4 CCDC144A CEACAM16 DCAF12L1 DSCAM IGSF22 KIF27 NFE2L2 ODF1 OR4K15 POLE PRDM16 RETSAT SACS SPATA31D1 USP42 UTP20 VPS33B VWA3B
Column: ijms-21-07769.nxml--Gene
Caption: list of the 20 highest-scoring targets with putative PKN3 phosphorylation site is shown in **Table 1**  The list of 20 putative PKN3 substrates with the highest identification score. Surrounding sequence of +/−8 amino acids around the identified phosphosite is shown. PLP—phosphosite localization probabilityARHGAP18S156BRD4CCDC144ACEACAM16T398DCAF12L1DSCAMIGSF22KIF27T746NFE2L2ODF1OR4K15POLE1T889PRDM16RETSATSACSSPATA31D1USP42UTP20VPS33BS477VWA3B

Paper: PMC7594087
